Paper: PMC10825564 (part 2 of 2)
Source: Rummagene, which extracts columns of genes from supplementary tables. Genes are given as human symbols even where the study used another organism, and not in the table's order.

Column: mmc1.pdf-40-Genes_Peptides
Genes (57): ACADS, ACTG1, ADPGK, ARHGAP17, ATP5MK, C2, C4A, CHUK, CNNM3, DDX21, DHX15, DHX30, DRAP1, ENSA, F12, GDF7, GMPPB, GNG5, HLA-DRB3, IDUA, ITGAV, KGD4, KRT2, KRT5, LCAT, MAPK3, MBOAT7, MMP1, MT-ND4, NAAA, NDUFV2, NME1, NT5DC3, PARP14, PNP, POLR2A, PPA1, RALA, RBM12, RBM14, RGN, RPL10, SCRN2, SCYL1, SEC23B, SERPINB9, SFXN1, SLC27A3, SMOC1, SNRPD2, SORBS1, TBCK, THBS3, TMEM258, TTLL12, TXNDC12, VAPB

Column: mmc1.pdf-41-Genes
Genes (60): ADAM10, ARRDC1, ATP6V0C, BAX, BNIP1, CAVIN2, CLN5, COL8A1, COMMD6, COMMD7, COX5A, CPSF6, CPT2, CRNKL1, DARS2, DAZAP1, DHX16, DOCK4, DOK2, DRG2, ERAP2, GASK1B, GET4, HBA1, HNRNPD, HSPB7, IK, KCNMB1, MAP1S, MAPRE3, MASP2, MMP19, MRPS22, NADK2, NCDN, PDXDC1, PRKAB1, PSMC6, PTTG1IP, RAB6B, RECK, RECQL, SCRIB, SEPTIN6, SH3GLB1, SLC25A13, SNF8, SPECC1L, SRSF9, STAMBP, TBCB, TM9SF1, TP53I3, TPP2, TPSB2, TPT1, TXNIP, UQCRH, USO1, WASL

Column: mmc1.pdf-42-Genes_Peptides
Genes (58): ADAMTSL1, AHCYL1, AIF1L, AP5B1, ARFGEF2, BACC1, CD55, CFD, CFL1, COMMD4, CRTC3, CSN2, CYC1, EIF2A, EIF3B, ETFB, EXOC4, FAT4, FCN3, FTO, HBQ1, HNRNPF, HSPA4L, IFT122, KRAS, KRT1, MAIP1, MAP2K4, MFF, NDUFS3, NELFA, NPC2, NTMT1, NUDT5, PAPLN, PFDN2, PFKM, POLR2E, PRDX5, PRKCSH, PRP4K, PURB, RAP2A, REPS1, RILPL1, RMC1, RRAS2, SELL, SLC39A14, STXBP1, TANGO2, THOP1, TNC, TNXB, TRPM4, TSPAN14, VPS51, XRN2

Column: mmc1.pdf-43-Genes_Peptides
Genes (59): ACADVL, ADAP2, AGT, ALDH1L1, ARFGAP2, C1QC, CAT, CCN5, CD93, CHMP2B, CHMP4A, CLCN7, CR2, DFFA, DOCK11, EXOC2, FAM177A1, FAM20C, FAR1, FEN1, FIBP, GIT1, GRSF1, GSPT1, GTPBP4, HBS1L, HMGB1, KYAT3, LAMTOR1, LARS1, LDAF1, LRRC8C, MAN2B1, MSI2, MVP, NCK2, NDUFA9, NOP58, NUP43, OTUD4, PARK7, PFKP, PLS1, PRKAB2, RAD50, RBSN, RPL34, RPL7A, SKIC8, SLC44A1, SMC3, SNRNP200, SNW1, TBL2, TMEM35B, TMEM63A, TNIP2, TRA2A, WDR77

Column: mmc1.pdf-44-Genes_Peptides
Genes (61): ABCD3, ANK2, AP2A2, ARL15, CAMP, COL2A1, DECR1, DNAJC19, EXOSC5, FKBP2, GPI, GUCY1A1, HDAC6, HLA-F, HMOX1, ISLR, KIF2A, KLC1, LMNB1, MACROD1, MAP4K5, ME3, MID1, MRPS31, MTFR1L, MTMR9, NF1, NUTF2, PCBP1, PEPD, PITRM1, PLAA, PLGRKT, POGLUT1, PPIG, PPP1CC, PRMT1, PRPF38A, PRUNE2, PTGIS, PTK2, RAB23, RPL14, SEC11C, SFPQ, SFRP1, SLC25A6, SLC39A11, SLCO2B1, SNCA, SPAG1, STX18, STX5, THBS2, TIMM50, TK2, TRAPPC1, TRIM21, U2SURP, XRCC5, ZC3H15

Column: mmc1.pdf-45-Genes_Peptides
Genes (61): ABCE1, ABHD12, ACOT9, AHSP, ALCAM, ANXA11, APOOL, ARFIP1, CBR3, CD276, CDC73, CERS2, CORO1A, CTIF, CTSC, DCLK1, DHX37, DPF2, EIF1, EIF6, HDAC1, HEBP2, HS2ST1, HYDIN, INPP5D, IRAG1, JAK2, KCNAB2, LIN7C, MFN1, MTHFD1, NDUFB8, PCDH1, PCNA, PICALM, PLP2, PM20D2, PPAT, PPP1R12B, PRKDC, PRXL2A, PTER, PTGDS, RNASEL, RPL35A, RPL37A, SAFB, SERPINB8, SH3KBP1, SNRPD3, SPTLC2, STOM, SUPT16H, TIPE3, TNFSF12, TRIO, UQCRC2, VAMP2, VIRMA, WDFY1, ZBTB20

Column: mmc1.pdf-46-Genes_Peptides
Genes (60): AARS2, ACTR2, ALDH1L2, ANK1, APPL1, C1QA, CAMK2D, CAST, CD58, CLPP, COA3, COX20, CSN1S1, DICER1, DMPK, DNASE1L1, EIF3H, EPHA2, FGD2, FNTA, GRK4, IGSF8, INPP1, INPPL1, ITGA6, LILRA6, LSM6, MAPRE1, MCCC1, MCU, MIA2, NENF, OLFML1, OSCAR, OXSR1, PANK2, PDCD5, PDE5A, PMM2, PPP1CB, PSMD7, PTGR1, RABL3, ROCK1, RPL12, SBF2, SDS, SH3BGRL, STX16, SYNJ1, TECPR2, THOC2, TIMP2, TNS1, TOMM40, TRIM25, TSTD1, TUBB1, UBE2D3, VPS4A

Column: mmc1.pdf-47-Genes_Peptides
Genes (59): ABCB6, ALDH1B1, ANGPTL3, ANKRD22, AP2A1, ARIH2, ARL2, ATP5PB, ATP5PO, CAPN2, CCDC47, CRYL1, DDX42, DNAJC11, DNM3, EIF3G, EIF3M, EPRS1, EPS15, ERGIC1, FH, FMR1, GATD1, H3-7, HADH, HNRNPH3, ITGAL, ITPA, KANK2, LEMD2, LUZP1, NAT1, NELFCD, NUCB1, PCBD2, PCYT2, PHF5A, PPM1F, PRKAR1A, PSMB6, PSMC1, RABGEF1, RHOT2, RPL36, RPL5, S100P, SAR1B, SCARF2, SLC25A1, SNCG, SRM, SRSF4, THRAP3, TIMM9, TMEM214, TUBGCP2, TXNDC17, UNC45A, USP4

Column: mmc1.pdf-48-Genes_Peptides
Genes (57): ABHD11, ANP32E, BTF3L4, CARHSP1, CCN2, CCT3, CKMT2, COG2, COMMD8, DDX24, DDX50, EVI2B, EWSR1, F11R, FAM162A, FBXO22, GNAI2, HDDC2, HDLBP, HIGD2A, IFIT5, ITGA11, ITPR3, LEP, LXN, ME1, MYDGF, NAE1, NMD3, OAT, PDAP1, PDCD6IP, PECAM1, PITHD1, PLCB3, PLEK, POGLUT3, POLDIP3, PREB, PSMB2, RBBP9, RER1, RPS10, RTRAF, SARNP, SERPINA5, SF3A1, SIDT2, SNRPF, SNX4, STK4, SUCLA2, TGFBI, TM9SF3, TRAPPC2L, TRIP11, WDR1

Column: mmc1.pdf-49-Genes_Peptides
Genes (60): ARHGDIA, ATP7A, CCDC6, CMTM3, CTNNBL1, CYB5R3, DEK, DHRS1, DNAJC8, EEF1G, EIF4G3, ERBIN, EZR, F13B, FLOT1, FMNL2, FMO3, FUBP1, GNAO1, GNG2, GTF3C5, HYCC1, IGBP1, IL34, MIEN1, MTOR, ORM1, OSBP, PGM5, PHIP, PHYHD1, POLR1C, PRPF19, PSMA1, RDX, RPLP0, RPS23, SAA4, SELENOT, SERBP1, SERPINA4, SGTB, SLC4A1, SNRNP70, SNTA1, STX12, STXBP3, TMEM205, TMEM263, TPD52, TRIM28, TSC2, TXN, TXNL1, UBQLN1, UTP4, VDAC3, WDR44, WLS, ZYX

Column: mmc1.pdf-50-Genes_Peptides
Genes (59): AAK1, ACTR1B, AIFM1, ALG11, ARPC5, ATAD3A, ATL3, ATP2B1, ATXN2L, CHL1, COMMD1, COPG2, DCAF1, DIAPH2, DNAJC3, ECE1, FCHSD2, FRMD8, G3BP1, GNPDA2, GPX8, HK1, HLA-B, HNRNPC, HNRNPH2, IRF2BPL, ITGB5, ITGBL1, KIF5B, LRG1, MLEC, MYCBP2, MYO1E, MZT2B, NOP2, NQO2, NUBP2, NUP133, PADI4, PAFAH1B1, PCBD1, PCDHGC3, PDK3, PHGDH, PSIP1, PSMA4, RAB1B, RASSF2, SELENOO, SEPTIN10, SMAP1, SUGT1, SULF2, TOP2B, YAP1, ZC3H11A, ZFYVE1, ZNF185, ZZEF1

Column: mmc1.pdf-51-Genes_Peptides
Genes (61): ACSF3, AGO2, AP3B1, ARMCX1, ARPC3, C4BPB, CCDC88A, CDC50A, CS, CSNK2B, CTSZ, CYB5B, DAPK3, DLG1, DNAJB4, EDC4, EIF4A3, EPHX2, FBXL8, FN3K, GLG1, HARS1, HGF, HGS, HNRNPDL, IFIT1, KCMF1, KIF1B, KPNA2, KPNA6, LACTB, LGALS3BP, MAVS, MRPL12, MTCH1, MYO5A, NBAS, NEGR1, P3H1, PADI2, PCMT1, PDGFRL, PRPF31, PRPS1, PSAP, PXDC1, RACK1, RANGAP1, RPL24, RPS24, RRP12, SEC61G, SH3PXD2B, SLC30A7, SNX30, SNX9, SOD1, SYMPK, UBR1, VCPIP1, ZFR

Column: mmc1.pdf-52-Genes_Peptides
Genes (60): AGO1, ANKRD13A, APOH, ARG1, ARHGAP1, ASPH, ATRN, BIRC6, CAPN5, CDC23, CLPTM1L, COMP, CSF1, CSNK2A2, CYBC1, DTX3L, EBAG9, EMC8, FCAR, FOLR2, FTSJ3, GNPNAT1, GNS, GOLGA2, HRG, HSDL2, HSPA4, KRT14, KRT18, MOV10, NAA10, NNT, NRAS, NT5C2, NXN, PDPK1, PI4KA, PLAT, PSMD3, PSPC1, PTPRS, PYCR2, QNG1, RANBP2, RHOT1, S100A12, SAE1, SCAMP2, SDF2L1, SFRP2, SHC1, SLC16A1, SLFN5, SQOR, SSBP1, SYVN1, TAP1, THBS1, TMEM33, TMX1

Column: mmc1.pdf-53-Genes_Peptides
Genes (55): AKR7A2, ALDH16A1, APPL2, ARL8B, ATP2A2, B3GNT2, BORCS6, C12orf57, C1QTNF5, CNPY4, CPXM2, DBI, DPY30, EHD1, GNL1, GPHN, GTPBP1, GUK1, HAGH, HLA-DPB1, KHDRBS1, KLC4, KRT10, KRT8, LCMT1, LDHA, LSM7, LUC7L2, MAOA, MAPK1, MFNG, MOCS1, MTA1, MYCBP, NCKIPSD, NEDD4L, NHERF2, POFUT2, POTEI, PPP2R5E, PSMG2, RAVER1, RCC2, RDH11, RPTOR, RUSF1, SEC14L4, SEPTIN5, SIPA1, SYAP1, SYNPO2, TRAPPC9, UBE2V1, UCHL3, VSIG4

Column: mmc1.pdf-54-Genes_Peptides
Genes (54): AFAP1, AGO3, ALG12, AMPD2, APOL1, ARHGEF10, AUH, BASP1, BCAP31, CARD9, CASP7, CD47, CDK5RAP3, CNDP1, COBLL1, COG5, CTBP1, CYB5A, DDX3X, DNAJB2, EEFSEC, EMG1, ETFDH, FNDC3A, HACE1, HSPA14, IFT27, ITLN1, MAGED2, MBL2, MGAT5, MMP11, MVB12A, NDUFA10, NEMF, NR3C1, OGDH, PALM2AKAP2, PDCD4, RAC1, RGS19, ROCK2, RPL3, S100A11, SEC13, SERPINH1, SHOC2, SMAP2, STBD1, STX11, STX4, TMOD3, UFSP2, VWA8

Column: mmc1.pdf-55-Genes_Peptides
Genes (56): ACAT2, ACYP1, ATP6V1F, BPNT2, CAPRIN1, CSTF3, CTCF, DYNLRB1, ECI1, EFEMP1, EPB42, FABP3, G6PD, GAL3ST4, GALT, GBP1, GIMAP8, GIT2, HACD3, IFIT3, LAMA4, MASP1, MEAK7, MEMO1, MRPL1, MTREX, NACA, NRM, OGT, P3H3, P4HB, PGM1, PLAUR, PPP3R1, PRPF6, PSMB10, PSMB5, PUF60, RAB12, RAB22A, RETSAT, RHOC, RP2, SFTPB, SIGLEC1, SLC26A3, SORL1, SSB, STK11IP, SVIL, TACC1, TCP11L1, TMCO1, TMEM106B, TPR, WIPI2

Column: mmc1.pdf-56-Genes_Peptides
Genes (59): ACAD9, AHCTF1, AIP, AP3S1, ATP2A3, BAG5, CAND2, CARS2, CCAR1, CDK4, CNPY3, CRABP2, CYCS, CYP4X1, DNPH1, DPYSL2, ECI2, EXOC8, FKBP9, GNPAT, GOPC, GTF2F1, HDHD2, HEBP1, HMGN5, HNRNPR, IFIT2, IKBIP, KIRREL1, KPRP, KRT19, LAMTOR5, LPCAT3, LSS, MESD, METRNL, MIA, NDUFA12, OAS3, PARVB, PDCL, PDIA3, PDIA4, PGRMC2, PLBD1, PPM1G, RBPMS, RO60, SEC24A, SERPINA3, SMARCE1, SUPT5H, TLR8, TMPO, TXNRD1, UBLCP1, UBXN4, USP9X, YIF1B

Column: mmc1.pdf-57-Genes
Genes (60): AARS1, AK1, ANXA4, ARMC10, ASPSCR1, ATP1B3, CHP1, DDX39B, DNAJB9, DOCK5, DOK3, DTNA, EFEMP2, ELOC, FAM8A1, FARSA, GSTM3, GUCY1B1, H2AC20, HCFC1, HEATR3, INHBA, ITGA7, KDSR, LOXL3, LPCAT2, MAN2B2, MOB2, MRPL17, MRPL9, MSR1, NASP, NEDD8, NT5DC2, P4HA2, PCOLCE, PKD2, PLCB2, PLEC, PLPBP, PLPP3, PNPT1, RAB2A, RPA2, RPS8, SCFD2, SCLY, SLC25A46, SMDT1, SNAP23, SNX3, SON, SRSF1, STK24, STUB1, THBS4, TUBB6, UBE2M, VARS1, ZFYVE26

Column: mmc1.pdf-58-Genes_Peptides
Genes (59): C8B, CA3, CALHM2, CC2D1A, CCNY, CD81, CDK5, CEACAM6, CLPX, CUL2, CZIB, DAAM1, DLD, EHD4, FAS, FUBP3, GALNT1, GANAB, GPC6, GPR176, HECTD3, HLA-C, HNRNPA0, HNRNPUL1, HPGDS, LAMTOR2, MAP3K6, MARK2, MDH2, MED23, MON1B, MX1, NDRG2, NDUFAB1, NDUFB10, NUDT16, PHLDB2, PPFIBP1, PPIB, PPP1R18, PRKACB, PTGES2, RAB2B, RAB3D, RAD21, RAP1A, RPL17, RPL18, RPL23, RPS7, SEC23A, SGTA, SPTB, STAT6, TMED2, TUBB, UBL4A, WASHC5, YWHAB

Column: mmc1.pdf-59-Genes_Peptides
Genes (61): ACADM, AQP1, ARIH1, ARMC9, ASAP2, BCAS2, BRIX1, C11orf68, CDH5, CKAP5, CMPK2, CMTM6, COASY, CPN1, CRLF3, CSNK1A1, CTSS, CYP51A1, EHBP1L1, EIF5, EXOC1, FAIM, FKBP10, GLYR1, GNG10, GPX3, HADHB, HIF1AN, HNRNPUL2, IARS2, ISCU, LNPEP, MMRN2, MTMR1, NIPBL, NXF1, PFDN5, PFN1, PLCL1, PMPCB, PPP1R3G, PPP6R1, PRKCB, PTPA, QTRT1, RAB8A, RASAL3, RBX1, RNH1, RNPS1, RPL11, SAP30BP, SESTD1, SF1, SMC1A, SNAP29, SNX2, SRPRB, THYN1, TRAPPC3, TSC22D1

Column: mmc1.pdf-60-Genes_Peptides
Genes (61): ADGRE5, BRD4, BZW1, C5, CD163, CDKN2AIP, CHIT1, CHMP3, CPN2, DCAKD, DPAGT1, EMC3, FCN2, FNDC1, FRY, GALK1, GLO1, GOLGA5, GPAA1, HBD, HINT1, ISOC2, KRT17, LEFTY2, LPCAT1, LRSAM1, MARK3, MFAP2, MPST, MRPL11, MYO18A, NIBAN1, PCYT1A, PDGFRA, PHLDB1, PLXNA1, PODXL, POLR2G, PPP2R5D, PRKG1, RHCE, RPL10A, RPL4, RSF1, SDHB, SEC62, SHBG, SRC, SRP19, SRSF10, STAB1, STIM1, TFPI2, TMTC3, TNFSF13, TNPO3, TSNAX, USP10, WDR43, YIPF6, ZNF638

Column: mmc1.pdf-61-Genes_Peptides
Genes (60): ABI1, ABLIM3, ALAD, AP2S1, ASL, BTK, C1RL, CDK18, CHSY3, CNRIP1, COX7A2, CTF1, EIPR1, ELOVL1, FAM120A, FLNB, FOCAD, GATM, GSTT1, HMBS, LZTFL1, MCCC2, MPC2, NAPRT, NDUFB7, NONO, NUP85, NUP98, OLA1, OS9, PCBP2, PCDH10, PDHX, PIP4K2B, PPP3CB, PPP5C, PRTFDC1, PSMB7, PSMB8, PSMD10, PTPRK, PTRH2, PXN, RANBP3, RDH14, RHOG, RPN1, RPS11, RRS1, SDR39U1, SELENBP1, SF3A3, SNX12, TGFBRAP1, TM9SF4, TSN, TUFM, UPF1, VPS53, WDFY3

Column: mmc1.pdf-62-Genes_Peptides
Genes (57): ABCC1, ACYP2, AHNAK2, AIMP1, ALDH6A1, APOF, ASS1, ATG9A, BICD2, CAB39L, CAPZA2, CCDC124, COMTD1, CYP7B1, DCTN6, DDX47, EIF3J, ENDOD1, ERC1, EXOC3, EXOSC4, F11, GFUS, GLIPR2, HIBCH, HNRNPK, IRAK4, LYN, MELTF, MIOS, NELFB, NFS1, NIT1, OSTM1, PHKB, PITPNA, POFUT1, PPIC, PPP6C, PTBP1, QDPR, RAI14, RIDA, SEC22B, SIGMAR1, SMCHD1, SNRPD1, TANC1, TMEM65, TOMM20, TRAF1, TRIP12, TRMT112, UBE2N, WASF2, ZC3HAV1L, ZSWIM8

Column: mmc1.pdf-63-Genes_Peptides
Genes (57): ACIN1, ATG5, BCR, C1R, CCDC102A, CCDC93, CCZ1B, CD40, CD5L, CDC37, CHST12, CNP, COLEC12, CTDSP1, CYP2U1, DAD1, DAGLB, DPYSL4, EIF5B, EXOSC2, FGD5, FKBP8, HSPA5, IGF1R, LAMP1, LSM5, LZIC, MACF1, MDH1, MRAS, MTAP, MX2, MZB1, PAXX, PFDN1, PIGT, PPP1R9B, PTPRF, PTPRU, PWP1, RANBP1, RCN1, RPIA, RPL6, RPL9, RPS21, SLC12A4, SLC12A9, SLC15A4, SRPX2, SRSF11, SSRP1, STRN, STT3A, TARS3, TOMM22, UBXN6

Column: mmc1.pdf-64-Genes_Peptides
Genes (56): ABCF3, ABI2, ANGPTL4, ANTXR1, ANXA1, BBS1, BLOC1S5, BORCS5, CDC42BPA, CDC42EP1, CFAP410, CTSG, CXCL10, CYBRD1, DDHD2, DDX5, EFR3A, EIF4G2, ENPP2, FBL, KALRN, KHSRP, KTN1, LEMD3, LOX, MATN3, MMAB, MYO6, NAXD, NDUFA5, NDUFS2, NDUFS6, OSBPL1A, PACSIN3, PGM2, PLXDC2, PON2, PPP1R13L, PPP2R1B, RCC1, RETN, RPS14, SLC25A11, SMARCA5, SNRPE, STAM2, TCOF1, TMX4, TPD52L1, TRIM3, TRNT1, UBA2, UBE2K, VAT1L, VBP1, ZMPSTE24

Column: mmc1.pdf-65-Genes_Peptides
Genes (61): ACAT1, ACOX3, ANKMY2, ANP32A, ARFRP1, BDH2, BLOC1S2, CALHM5, CMBL, CRAT, DCAF7, DDX23, FKBP4, GALNS, GAPDH, GGH, HEXB, HNRNPA3, HNRNPH1, HSD17B12, HSPA12A, JPH2, LRP1, LRRC47, MAP1A, METAP1, MGST3, MRPL15, NMNAT1, NUMB, NUP205, OAS1, OGFR, OPA3, PARP12, PCCB, PMPCA, PPIH, PRKAG1, PRKAG2, PSMA6, PTCD3, PTGFRN, PYCR3, RAB13, RPS3, SBF1, SERPING1, SPECC1, SPTLC1, STAT2, STK3, TBC1D1, THBD, THTPA, TMEM14C, TMOD1, UGDH, UQCRB, VDAC2, VPS4B

Column: mmc1.pdf-66-Genes_Peptides
Genes (58): ABI3, AKR1C3, ANKRD50, ATP5F1A, C1QB, C4BPA, C8orf82, CAPZB, CHPF2, CLCC1, CLMN, CTBP2, CYB5R1, DYNC1LI1, ECHS1, EIF5A, ELAVL1, EPB41, ESD, EXOC7, FGF7, FKBP11, GOLT1B, HBB, HNRNPU, IDH3G, IKBKG, IVD, KRT16, LRRC59, METTL26, MIA3, MRPS27, NUDCD2, PCYOX1L, PDCL3, PDP1, PKN2, RGS10, RTN4, S100A10, SART1, SERPINA7, SNAPIN, SNRPN, SNU13, SPAG9, STK39, SYNJ2BP, TAOK3, TBC1D2B, TOLLIP, TSFM, VASN, XTBD1, YIPF5, YWHAE, YWHAG

Column: mmc1.pdf-67-Genes
Genes (56): ACSF2, ADARB1, APOO, ATP2B3, ATP5F1D, ATP9A, BMP1, C2, CD302, CD44, CKB, CTNND1, CTSF, DKC1, DNAJB12, EEA1, EGFR, FAM114A1, FHOD1, GIPC1, GLS, GMFB, HSD17B8, MARCKS, MARS1, MCMBP, MFAP5, MICAL2, MMUT, NMT2, NNMT, NOL3, NPEPL1, OPA1, P3H4, PAPOLA, PDHB, PEA15, PLIN3, PPP2R2A, PTPN12, RAP1B, RASA3, RPL38, RPS4Y1, RRBP1, SELENOH, SEPHS1, SKAP2, SNTB1, SUCLG1, SULT1A4, SUPT6H, UBE2Z, USP24, VNN2

Column: mmc1.pdf-68-Genes_Peptides
Genes (61): ADAMTSL5, AGL, AP1S2, APEX1, ARSB, ATP1A1, CAMK2G, CDC42BPB, CFP, CNTN4, COPS7A, COX7A2L, CPNE2, DHRSX, DUSP22, EIF3I, EMC2, GMDS, GPN1, GRB2, GSTM4, HSPA2, HVCN1, IDH3A, IPO11, ISOC1, LCLAT1, LMAN1, MAP2K3, MINK1, MKNK1, MOB4, MRC2, MRPL19, MTMR6, OSTF1, PDCD10, PHB2, POSTN, PPME1, RABEP1, RPL13A, RPS15A, SEL1L, SF3B1, SLC25A5, SLC30A5, SNX6, SPTA1, SRRT, STAT3, SURF1, SURF4, TMED7, TOMM70, UROS, VAMP7, VAMP8, VPS52, WBP11, ZPR1

Column: mmc1.pdf-69-Genes_Peptides
Genes (54): ACTL6A, ADAMTS13, AGK, ANXA5, BKGD, BRK1, CDC5L, CFH, CFL2, CKAP4, CUL4A, DDX60, DNAAF5, DSP, DTD1, ECM1, ELP1, EMILIN1, FAT1, FDXR, FN3KRP, GFM2, GOT2, GUSB, HLA-A, HPR, LDLRAP1, LHPP, MTA2, NCLN, NPR2, OXR1, PACS1, PAWR, PFDN6, PIR, PLXNB2, PPP1R7, PPP2R5A, PPP2R5C, PRKRA, PRPF8, PXK, RAB5B, RABGAP1, RBMXL1, RIPOR1, SLIT3, STX7, SULF1, TBC1D24, TLR3, TOR1B, USP7

Column: mmc1.pdf-70-Genes_Peptides
Genes (60): A2M, AFG2A, AIDA, AKAP11, APIP, BST1, CA1, CAPZA1, CPNE3, CROCC, DCTN5, DIP2B, DNAJC17, DNAJC7, DPYSL3, ENTPD1, EXT1, FBXL18, FLT1, LPGAT1, LRRC32, MAP3K20, MRPS6, MYL6B, NDUFV1, NT5C, PCMTD1, PIP5K1C, PNPLA8, POGLUT2, PPP2R5B, PRDX2, PSME4, PUM3, RAD23A, RAF1, RAPH1, RGL2, RINT1, RPRD1B, RPS12, RPS2, RUFY1, SAP18, SEC63, SEPTIN2, SF3A2, SF3B2, SMAD1, STRN4, TBC1D5, TEP1, TIMP3, TPM3, TRAPPC5, TRAPPC6B, UBE4A, USP8, VPS37B, YWHAQ

Column: mmc1.pdf-71-Genes_Peptides
Genes (61): ABHD16A, ABRAXAS2, ADSS1, AIF1, ARFGEF1, ARHGAP6, ARHGEF11, BABAM1, BAG2, CARMIL1, CDH11, CHD4, CLTC, COG4, CP, CYTL1, DHRS4, DNAJB6, ECH1, EEF1D, EHD3, EIF3E, FCRL5, FECH, FIBIN, FYB1, GOLGA7, GTF2I, H1-5, HEATR6, HGFAC, ILF3, KXD1, LUC7L3, LYVE1, MTPN, MYOZ2, NAP1L4, NCAM1, NDUFS1, NKRF, NLRX1, NSMAF, NUP107, PCID2, PCYOX1, PITPNB, PUDP, QPCT, RANBP6, SBDS, SEC24D, SGSH, SH3GLB2, SLC25A10, SPG21, SRP72, SSC5D, TP53BP1, VPS37A, YBX1

Column: mmc1.pdf-72-Genes_Peptides
Genes (55): ANP32B, ARMCX2, BCKDHA, BLOC1S3, BPNT1, BSG, CFHR4, CNTN1, COMMD9, CPSF2, DGKA, DGKQ, DLAT, EDIL3, EIF2S2, EIF3A, GLOD4, GOLGA4, GSTM1, INHBC, INTS4, LDAH, LILRB2, LMAN2L, LRPAP1, MAPK13, MT2A, NES, NTPCR, NUMA1, PALD1, PELO, PELP1, PIGU, PSTPIP1, PTEN, RAB14, RAB24, RELA, RPL27, SGK3, SNX1, SPCS3, STK38L, STOML2, TATDN1, TFAM, THUMPD1, TPD52L2, TPI1, TPK1, TRIM47, UCHL1, WAS, WBP2

Column: mmc1.pdf-73-Genes_Peptides
Genes (59): ADAMTS4, ADRM1, AK3, ALDH2, ATL1, ATP1B1, BRCC3, CA2, CAPNS1, CD8A, CGGBP1, CLASP1, CRELD1, CRYZ, CTPS1, DBH, DCTN1, DCTN2, DDX1, DHRS7B, DNAJA3, FGR, GXYLT2, GYS1, H1-4, HDAC2, HTRA1, IST1, LSM1, MACROH2A2, MAN1C1, MPG, MPP7, MTMR2, NAGA, NDUFB9, NEK7, NHERF1, NQO1, OSBPL9, PFDN4, PHPT1, PPP1R14B, PRDX3, PZP, RAN, RBM39, RHOA, RTCB, SEPTIN9, SLC1A5, SMARCC2, SP100, SSH3, STMN1, TNFAIP8, TOMM34, TPBG, UBA3

Column: mmc1.pdf-74-Genes_Peptides
Genes (58): ADD1, ASCC3, ATXN10, BCAS3, BLOC1S4, CHTOP, CLEC11A, CLEC5A, DNAJA1, DST, DYNC1H1, EIF3CL, EPN2, FAM107B, GOT1, HSP90B1, HYAL1, IGLL1, ITPR2, LFNG, LRTM3, MRPL23, MRTO4, MTCH2, NECTIN2, NFIC, NHP2, NRDC, NUDC, NUP155, OPTN, PDCD11, PDE12, PIK3AP1, PIN4, PRKD2, PRPF40A, PSMD9, RAB3GAP1, RAB43, RABL6, RBBP4, RDH13, RPS17, SAR1A, SLIT2, SNRPA1, SORT1, SPARC, STRN3, SYPL1, SYT11, TRAPPC8, TRIP10, TUBGCP4, UBE3C, YIF1A, YWHAH

Column: mmc1.pdf-75-Genes_Peptides
Genes (60): ACAP2, ACSS2, AIFM2, AKT1, ALDH4A1, ANOS1, ARFGAP3, ARHGEF2, ARHGEF37, CCNYL1, CDV3, CLIP1, COG1, CRTAP, CUL4B, DES, DIP2C, DOCK1, EIF2B4, EIF3D, EPDR1, EPS15L1, FAF1, FHIP2A, GBF1, GIMAP7, GNAI3, GSTT2B, HDHD5, HNRNPA1, HSDL1, HSP90AA1, ITIH2, LPL, LRRFIP2, LSP1, LTN1, MCM3, MOCS2, MOCS3, NFKB1, NUB1, PALM2AKAP2, PDS5A, RAB11FIP1, RAB11FIP5, RAB27A, RAB4B, RAB7B, RPS20, SCRN1, SLC35A4, SLC9A6, SMPD4, SPCS2, STRAP, TGM2, TMED4, TUBA4A, UGGT2

Column: mmc1.pdf-76-Genes
Genes (58): ACTR10, ANAPC7, AP1S1, AP2B1, ARHGEF7, ARPC5L, ATM, ATP5F1C, BPGM, CAP1, CPPED1, CYB5R2, DHX38, EEF1E1, ERLEC1, EXOC5, GDI1, GSK3A, HBG2, HEMK2, HIGD1A, HMGCL, IFI30, IMPACT, ITGA5, JPT2, LARP1, LARP7, LDHB, MOGS, NAPG, NAV1, NUP210L, PHYKPL, PLD2, PLSCR1, PML, PPIL3, PPP4C, PRMT5, RAD23B, RBM8A, RPS4X, SACM1L, SARM1, SART3, SEC24B, SF3B4, SLC22A3, SMU1, SYNE3, TMEM11, TPP1, TSPAN9, TTC38, TUBB4A, WRNIP1, ZFYVE21

Column: mmc1.pdf-77-Genes_Peptides
Genes (21): ADAM8, BLOC1S1, CA12, CEACAM1, CELSR1, CRADD, EIF4A2, FCER1G, FUS, GRAMD4, HEATR5B, ITSN1, KMO, MME, MTMR10, PCDH12, PTPN7, SECTM1, STK38, TPMT, VMO1
